Paper: PMC2655672
Source: Rummagene, which extracts columns of genes from supplementary tables. Genes are given as human symbols even where the study used another organism, and not in the table's order.

Column: gkp002_nar-01470-a-2008-File012.xls-221_tar-Ensembl_Gene_ID; gkp002_nar-01470-a-2008-File012.xls-222_tar-Ensembl_Gene_ID
Caption: [Supplementary Data]
Genes (186): ADAM11, ADIPOR1, AGFG1, ANGPTL2, ANK2, ANKHD1, AP3M1, ARF4, ARHGEF7, ARID1A, ARK2C, ARK2N, ARL6IP1, ARNT, ASB7, ATP1A1, ATP1B1, ATXN1, BAZ2B, BMERB1, BMF, BTBD3, CACUL1, CAMKK1, CASP8AP2, CBFB, CBL, CD2AP, CD4, CDH2, CDK19, CDKN1B, CDKN1C, CHD7, CHFR, CHSY1, CIT, CNTLN, CPNE8, CRHBP, CTCF, CTTN, DCAF12, DDIT4, DDX6, DKK2, DMRT3, DNAJC14, DOCK5, EIF3J, EIF4E3, EIF5A2, ESR1, ETS1, ETS2, FAM13A, FAT2, FBN2, FERMT2, FMR1, FNDC3A, FOS, FOXN2, FOXP1, GABRA1, GALNT18, GNAI2, GNB3, GPM6A, GRM1, H3-3A, HECTD2, HIPK1, HMGCLL1, HNRNPA0, HOXC10, IL1RAPL1, INA, INSIG1, IRF2, IRX5, ITGB8, KCNH8, KHDRBS2, KIF16B, KLC1, KMT2A, KPNA2, LHFPL2, LHX8, LHX9, LRFN2, LRRC14, LRRN1, MAP3K10, MAPK10, MAPRE1, MARK1, MEIS1, MIDN, MYLIP, MYO10, NANOS1, NAP1L5, NDFIP1, NDFIP2, NFAT5, NHS, NLK, NOVA1, NRK, NSMCE4A, NTF3, OGT, OSBPL7, PAIP1, PAIP2, PAK1, PBX3, PCDHA1, PCDHA2, PCDHA4, PCDHA5, PCDHA6, PCDHA7, PCDHA8, PDCD10, PGGT1B, PHC2, PHF2, POGZ, PPARGC1A, PPP1R15B, PPP6C, PTGR3, PTPRZ1, PURB, RAB1A, RALA, RALGAPA1, RANBP2, RBM24, REV3L, RIMS3, RNF4, RNF44, RNPS1, RSBN1L, RYR2, SEC23A, SEC62, SEMA6D, SH3BP4, SHANK2, SHTN1, SLC25A37, SLC4A4, SLC6A8, SLITRK5, SNCB, SOCS1, SOX1, SRSF2, SUN2, SYNPO2L, SYT1, TCF12, TCF3, TIMP3, TIPARP, TLNRD1, TMCC1, TP53INP1, TRPS1, UBE2J1, VAPB, VASH1, VGLL4, WASF2, WDR47, YTHDF3, YWHAG, ZBTB33, ZEB2, ZFPM2, ZNF385A

Column: gkp002_nar-01470-a-2008-File012.xls-221_tar-Gene_Symbol; gkp002_nar-01470-a-2008-File012.xls-222_tar-Gene_Symbol
Caption: [Supplementary Data]
Genes (214): ADAM11, ADIPOR1, AGFG1, ANGPTL2, ANK2, ANKHD1, AP3M1, ARF4, ARHGEF7, ARID1A, ARK2C, ARK2N, ARL6IP1, ARNT, ASB7, ATP1A1, ATP1B1, ATXN1, BAZ2B, BMERB1, BMF, BTBD3, CACUL1, CAMKK1, CASP8AP2, CBFB, CBL, CD2AP, CD4, CDH2, CDK19, CDKN1B, CDKN1C, CDV3, CHD7, CHFR, CHSY1, CIT, CLDND1, CLINT1, CLVS2, CMTM4, CNTLN, CPNE8, CREBZF, CRHBP, CTCF, CTTN, DACH1, DCAF12, DCUN1D1, DDIT4, DDX6, DKK2, DMRT3, DNAJC14, EIF3J, EIF4E3, EIF5A2, ESR1, ETS1, ETS2, FAM120A, FAM13A, FAM167A, FAT2, FBN2, FERMT2, FMR1, FNDC3A, FOS, FOXN2, FOXP1, GABRA1, GALNT18, GNAI2, GNB3, GPM6A, GRM1, H3-3A, HECTD2, HIPK1, HMGCLL1, HNRNPA0, HOXC10, IGDCC4, IGF2BP2, IL1RAPL1, INA, INSIG1, IRF2, IRX5, ITGB8, KCNH8, KHDRBS2, KIF16B, KLC1, KMT2A, KPNA2, LHFPL2, LHX8, LHX9, LRFN2, LRRC14, LRRN1, LUC7L3, MAP3K10, MAPK10, MAPRE1, MARK1, MEIS1, MIDN, MSL2, MYLIP, MYO10, NANOS1, NAP1L5, NDFIP1, NDFIP2, NFAT5, NHS, NLK, NOVA1, NRK, NSMCE4A, NTF3, OGT, OSBPL7, PAIP1, PAIP2, PAK1, PBX3, PCDHA1, PCDHA10, PCDHA11, PCDHA12, PCDHA13, PCDHA2, PCDHA3, PCDHA4, PCDHA5, PCDHA6, PCDHA7, PCDHA8, PCDHAC1, PCDHAC2, PDCD10, PGGT1B, PHC2, PHF2, POGZ, PPARGC1A, PPP1R15B, PPP2R2A, PPP3R1, PPP6C, PTGR3, PTPRZ1, PURB, RAB1A, RALA, RALGAPA1, RANBP2, RBM24, REV3L, RIMS3, RNF4, RNF44, RNPS1, RSBN1L, RYR2, SEC23A, SEC62, SEMA6D, SH3BP4, SHANK2, SHTN1, SLC25A37, SLC4A4, SLC6A8, SLITRK5, SNCB, SOCS1, SOWAHC, SOX1, SRSF2, SUN2, SYNPO2L, SYT1, TCF12, TCF3, TIMP3, TIPARP, TLNRD1, TMCC1, TMEM165, TOX, TP53INP1, TRPS1, UBE2J1, VAPB, VASH1, VEZF1, VGLL4, WASF2, WDR47, YTHDC1, YTHDF3, YWHAG, ZBTB33, ZEB2, ZFPM2, ZMYM2, ZNF385A

Column: gkp002_nar-01470-a-2008-File012.xls-25_tar-Ensembl_Gene_ID
Caption: [Supplementary Data]
Genes (426): ABCG4, ABI3BP, ADAM10, ADAM19, ADAM23, ADAMTSL3, ADCY3, ADGRA2, ADM, AGGF1, ALPK3, ANGPTL2, ANP32E, AP3B2, ARF1, ARHGEF17, ARID1B, ARK2N, ARMC1, ARPC2, ARRDC3, ARRDC4, ATG14, ATRX, ATXN1, ATXN3, AZIN1, B3GALT2, BACH1, BAZ2A, BAZ2B, BCAT2, BCL11A, BCL2L11, BCL9, BICRAL, BMPR2, BSDC1, BSN, BTG2, C6orf62, CACNA1C, CACNA1H, CACNA1I, CALM3, CALN1, CAMKK2, CAST, CBFA2T3, CBLN4, CCDC186, CCNE2, CD2AP, CD69, CDC42, CDCA7L, CDH10, CDK16, CDK6, CDKN1C, CEP41, CFL2, CHMP7, CIC, CIT, CLDN11, CLEC16A, CLIP4, CLK3, CNNM4, CNTN4, COL12A1, COL1A2, COPS2, CPEB2, CPEB3, CPEB4, CPNE8, CPSF6, CREB1, CREB3L2, CREM, CSMD3, CTNNBIP1, CTTNBP2, CUL3, CXCL5, CXXC5, DAB2IP, DAG1, DCAF6, DCAF8, DCLK2, DCX, DDIT4, DDX3Y, DIRAS1, DLGAP2, DMXL1, DNAJB12, DNAJB9, DNAJC30, DOCK9, DPP10, DSC2, DSCAML1, DTX2, DUS2, DUSP10, DUSP5, DUSP6, DYRK2, E2F3, EBAG9, EDEM1, EGR2, EIF4G2, ELOVL4, EN2, EOMES, EPC2, EPHA8, EPS8, ERBIN, ESRRG, EZH2, FAM135A, FAM76B, FASLG, FBN1, FBXO28, FBXO33, FBXW7, FCHO2, FHIP2A, FHL2, FHL3, FLI1, FMN2, FMR1, FNBP4, FNDC3B, FOXG1, FOXN2, FOXN3, FSTL1, FUNDC1, FZD10, GAP43, GATA2, GATA6, GATAD2B, GCLM, GDF11, GFPT2, GID4, GIT2, GLCE, GNPDA2, GOLGA3, GOLGA4, GOLGA7, GOLGA8A, GPBP1L1, GPR85, GRHL1, GRK5, GRM7, H3-3B, HAND1, HAND2, HAS3, HCN2, HECW1, HERC2, HHIP, HIVEP1, HNRNPA0, HNRNPA1, HOXA9, HOXB8, HOXC8, HPS6, IBTK, ING2, INSIG1, IQGAP2, IRS2, ITGA5, ITGAV, ITPR1, ITPRID2, JADE2, JUN, KALRN, KAT2B, KCNJ3, KCNK10, KIF5B, KLF12, KLF2, KLF4, KLHL14, KLHL18, KMT2E, KMT5B, KRT1, LATS2, LBX1, LHFPL2, LIN28A, LMBR1L, LRRC20, LRRC4, LURAP1L, LUZP1, LYST, MACF1, MAN2A1, MAP2K4, MAP4K5, MARCHF1, MARK1, MCL1, MED29, MEF2D, MGLL, MITF, MKNK2, MOAP1, MORC3, MTA3, MTDH, MYCBP2, MYH9, MYLIP, MYO1B, NAA15, NCK2, NCOA1, NECAP1, NEFH, NEFM, NEGR1, NEUROD1, NFAT5, NFIA, NFIB, NFIX, NFYC, NHERF2, NHLH2, NIPBL, NLK, NOMO1, NOTCH1, NOVA1, NOX4, NPC1, NPTX1, NR4A3, NRF1, NRIP1, NSF, NSMAF, NSMF, OAZ3, OGT, OSBPL5, OSER1, OXSR1, P2RY13, PAFAH1B1, PAIP1, PAPOLA, PAX3, PCDH10, PCDH11X, PCDH11Y, PCDH9, PCGF3, PDE4D, PDS5B, PER2, PFKFB4, PGAM1, PHF3, PHLPP2, PHTF2, PIK3AP1, PIK3R3, PIKFYVE, PIP4K2C, PIP5K1C, PITPNA, PITPNC1, PLEKHA1, PLEKHA6, PMEPA1, POLK, PPCS, PPP1R12A, PPP1R12C, PRDM13, PRDX5, PRKAB2, PRKAR2B, PRKCE, PTGER4, PTK2, PTPRO, RAB14, RAB18, RAB23, RAD21, RANBP9, RAP1A, RAP1B, RAP2C, RBFOX2, REV3L, RFX1, RGS17, RGS3, RHPN2, RNF141, RNF38, RNF4, RNF44, RPS6KA4, RPS6KB1, RSBN1, RSRP1, RYR3, S1PR1, SATB2, SCN3A, SCUBE3, SDC2, SEC24C, SEMA3A, SERTAD2, SERTAD3, SESN3, SGK1, SGPP1, SIK1, SIM2, SLC12A2, SLC12A5, SLC17A6, SLC24A3, SLC25A31, SLC32A1, SLC38A2, SLC6A1, SLC7A6, SLC9A1, SMAD6, SMAD7, SMURF1, SNAP91, SNAPC1, SNN, SNX2, SOCS5, SORL1, SOX11, SOX4, SP1, SPHK2, SPTBN4, SRPK2, SRPRA, SSBP3, STAG2, STK39, STRN, STYX, SYN2, SYNDIG1, SYNJ1, TACC2, TAFA1, TBL1XR1, TBX3, TEAD1, TECPR2, TEF, TENT4A, TFDP2, TGIF1, TMCC1, TOB1, TOB2, TOP1, TP63, TPCN1, TRAF3, TRAM2, TRIO, TSC1, TSSK6, TULP4, TWIST1, UBE2G1, UGP2, ULK1, USF2, USP28, USP44, VPS54, WDFY3, WRNIP1, WWP2, XYLT2, YIPF4, ZBTB18, ZDHHC21, ZDHHC3, ZDHHC5, ZEB2, ZFPM2, ZNF287, ZNF532, ZNF804A

Column: gkp002_nar-01470-a-2008-File012.xls-25_tar-Gene_Symbol
Caption: [Supplementary Data]
Genes (466): ABCG4, ABHD13, ABI3BP, ADAM10, ADAM19, ADAM23, ADAMTSL3, ADCY3, ADGRA2, ADM, AGGF1, ALPK3, ANGPTL2, ANO8, ANP32E, APPL1, ARF1, ARHGEF17, ARID1B, ARK2N, ARMC1, ARPC2, ARRDC3, ARRDC4, ATG14, ATRX, ATXN1, ATXN3, AZIN1, B3GALT2, BACH1, BAZ2A, BAZ2B, BCAT2, BCL11A, BCL2L11, BCL9, BICRAL, BMPR2, BSDC1, BSN, BTG2, C11orf24, C6orf62, CACNA1C, CACNA1H, CACNA1I, CALM3, CALN1, CAMKK2, CAST, CBFA2T3, CBLN4, CCDC186, CCNE2, CD2AP, CD69, CDC42, CDCA7L, CDH10, CDK16, CDK6, CDKN1C, CEBPA, CEND1, CEP41, CFL2, CHMP7, CIC, CIT, CLDN11, CLEC16A, CLIP4, CLK3, CNNM4, CNTN4, COL12A1, COL1A2, COPS2, CPEB1, CPEB2, CPEB3, CPEB4, CPNE8, CPSF6, CREB1, CREB3L2, CREM, CSMD3, CTNNBIP1, CTTNBP2, CUL3, CXCL5, CXXC5, DAB2IP, DAG1, DCAF6, DCAF8, DCLK2, DCX, DDIT4, DDX3X, DDX3Y, DIRAS1, DLGAP2, DMXL1, DNAJB12, DNAJB9, DNAJC30, DOCK9, DPP10, DSC2, DSCAML1, DTX2, DUS2, DUSP10, DUSP5, DUSP6, DYNLT3, DYRK2, E2F3, EBAG9, EDEM1, EDEM3, EGR2, EIF1, EIF4G2, ELOVL4, EN2, EOMES, EPC2, EPHA8, EPS8, ERBIN, ESRRG, EXOC5, EZH2, FAM135A, FAM13B, FAM76B, FASLG, FBN1, FBXO28, FBXO33, FBXW7, FCHO2, FHIP2A, FHL2, FHL3, FLI1, FMN2, FMR1, FNBP4, FNDC3B, FOXG1, FOXN2, FOXN3, FSTL1, FUNDC1, FZD10, G3BP2, GAP43, GATA2, GATA6, GATAD2B, GCLM, GDF11, GFPT2, GID4, GIT2, GLCE, GLYR1, GNPDA2, GOLGA3, GOLGA4, GOLGA7, GOLGA8A, GPATCH8, GPBP1L1, GPR180, GPR85, GRAMD2B, GRHL1, GRK5, GRM7, H3-3B, HAND1, HAND2, HAS3, HCN2, HECW1, HERC2, HHIP, HIVEP1, HMGA2, HNRNPA0, HNRNPA1, HOXA9, HOXB8, HOXC8, HPS6, IBTK, ING2, INSIG1, IQGAP2, IRS2, ITGA5, ITGAV, ITPR1, ITPRID2, JADE2, JUN, KALRN, KAT2B, KCNJ3, KCNK10, KIF5B, KLF12, KLF2, KLF4, KLHL14, KLHL18, KMT2E, KMT5B, KRT1, KRT72, LATS2, LBX1, LCOR, LDLRAD4, LHFPL2, LIN28A, LMBR1L, LRRC20, LRRC4, LURAP1L, LUZP1, LYST, MACF1, MAN2A1, MAP2K4, MAP3K20, MAP4K5, MARF1, MARK1, MBOAT2, MCL1, MED29, MEF2D, MGLL, MITF, MKNK2, MOAP1, MORC3, MTA3, MTDH, MYCBP2, MYH9, MYLIP, MYO1B, NAA15, NCK2, NCOA1, NECAP1, NEFH, NEFM, NEGR1, NEUROD1, NFAT5, NFIA, NFIB, NFIX, NFYC, NHERF2, NHLH2, NIPBL, NLK, NOMO1, NOMO2, NOMO3, NOTCH1, NOVA1, NOX4, NPC1, NPTN, NPTX1, NR4A3, NRF1, NRIP1, NSF, NSMAF, NSMF, OAZ3, OGT, OSBPL5, OSER1, OTUD4, OXSR1, P2RY13, PAFAH1B1, PAIP1, PAPOLA, PAPOLB, PAX3, PCDH10, PCDH11X, PCDH11Y, PCDH9, PCGF3, PDE4D, PDS5A, PDS5B, PDZD2, PER2, PFKFB4, PGAM1, PHF3, PHLPP2, PHTF2, PIK3AP1, PIK3R3, PIKFYVE, PIP4K2C, PIP5K1C, PITPNA, PITPNC1, PLEKHA1, PLEKHA6, PLEKHM1, PMEPA1, POLK, PPCS, PPP1R12A, PPP1R12C, PRDM13, PRDX5, PRKAB2, PRKAR2B, PRKCE, PTGER4, PTK2, PTPRO, RAB14, RAB18, RAB23, RAD21, RANBP9, RAP1A, RAP1B, RAP2C, RBFOX2, REV3L, RFX1, RGS17, RGS3, RHPN2, RNF141, RNF38, RNF4, RNF44, RPS6KA4, RPS6KB1, RSBN1, RSRP1, RYR3, SAR1B, SATB2, SCN3A, SCUBE3, SDC2, SEC24C, SEMA3A, SERTAD2, SERTAD3, SESN3, SGK1, SGPP1, SH3PXD2A, SIM2, SLC12A2, SLC12A5, SLC17A6, SLC24A3, SLC25A31, SLC32A1, SLC38A2, SLC44A1, SLC45A3, SLC6A1, SLC7A6, SLC9A1, SMAD6, SMAD7, SMURF1, SNAP91, SNAPC1, SNN, SNX2, SOCS5, SORL1, SOX11, SOX4, SP1, SPHK2, SPTBN4, SRPK2, SRPRA, SSBP3, STAG2, STK39, STRN, STYX, SYN2, SYNDIG1, SYNJ1, TACC2, TAF15, TAFA1, TBL1XR1, TBX3, TEAD1, TECPR2, TEF, TENT4A, TFDP2, TMCC1, TMEM184B, TOB1, TOB2, TOP1, TP63, TPCN1, TRAF3, TRAK2, TRAM2, TRIO, TSC1, TSSK6, TULP4, TWIST1, UBE2G1, UGP2, ULK1, UNC79, USF2, USP28, USP44, VAMP2, VEZF1, VPS54, WDFY3, WRNIP1, WWC1, WWP2, XYLT2, YIPF4, ZBTB18, ZDHHC21, ZDHHC3, ZDHHC5, ZEB2, ZFPM2, ZNF287, ZNF512B, ZNF532, ZNF804A

Column: gkp002_nar-01470-a-2008-File012.xls-93_tar-Ensembl_Gene_ID
Caption: [Supplementary Data]
Genes (329): ABCA1, ABHD3, ABRAXAS2, ACAD9, ACTL6A, ACVR1, ADAM9, AEBP2, AGFG2, AGO1, ALX4, ANAPC16, ANK2, ANKRD13C, APP, ARHGAP24, ARHGAP29, ARHGEF10, ARHGEF17, ARHGEF18, ARID4A, ARID4B, ASF1A, ASXL2, ATAD2, ATP2B2, ATP2C1, ATXN1, BAHD1, BAMBI, BCL11A, BCL2L11, BCL6, BLCAP, BLOC1S5, BTG1, CADM1, CADM2, CAMK2N1, CAMTA1, CC2D1A, CCDC88A, CCND1, CCND2, CCNJ, CDCA7, CDK19, CDK2, CERS6, CFL2, CLIP4, CNOT6, COL23A1, CPEB2, CREB5, CRIM1, CRK, CXCR4, CYP26B1, DAZAP2, DCAF6, DDHD1, DERL2, DHX40, DKK1, DMTF1, DNAJA2, DPYSL5, DRD1, DUSP2, DYRK2, E2F5, E2F7, ECT2, EDNRB, EMSY, EPAS1, EPHA2, ERBB4, ESR1, FAM13C, FAM219B, FAM78A, FBXO11, FEM1C, FGD5, FGF9, FLT1, FNDC3A, FNDC3B, FOXF2, FOXJ2, FOXJ3, FOXL2, FRMD4A, GABPB1, GATAD2B, GIGYF1, GLCE, GNB5, GRHL2, HBP1, HDAC4, HIC2, HIF1AN, HIVEP2, HLF, HLX, HNRNPH3, HNRNPUL1, INHBB, IP6K1, IQSEC2, IRF2, ITGB4, ITGB8, JPT1, JRKL, KAT2B, KAT6A, KBTBD2, KBTBD8, KCND2, KCNMA1, KDM1B, KDM2A, KIF3B, KLF12, KLF13, KLHL18, KLHL3, KMT2A, KMT2C, KMT5B, KPNA1, KPNA2, LAMP2, LARP4, LATS2, LCLAT1, LEF1, LHX6, LHX8, LMO3, LUC7L2, MAML1, MAP1B, MAP3K11, MAP3K14, MAPK9, MARCHF8, MBNL2, MCL1, MECP2, MED12L, MEF2C, MFAP3L, MIGA2, MINK1, MKNK2, MKRN1, MNT, MOB1B, MPC1, MRPS25, MTERF4, MTMR3, MTMR4, MTUS1, MYCN, MYLK, MYRF, MYT1L, NCOA7, NEK9, NELFE, NEO1, NEUROD1, NEUROD6, NFIA, NFIB, NFYA, NPAS3, NR2F2, NR4A2, NR4A3, NTN4, OLFM3, OPCML, ORMDL3, OSBPL5, OSBPL8, PAK5, PAN3, PAPOLA, PARP8, PBX3, PCDHA1, PCDHA2, PCDHA4, PCDHA5, PCDHA6, PCDHA7, PCDHA8, PFN2, PGBD5, PHF2, PHF6, PHLPP2, PIGS, PITPNB, PLAG1, PLAGL2, PLEKHA3, PLXNA1, POLQ, PPP1R10, PPP6C, PRDM4, PRDM8, PRRG1, PRRX1, PURB, R3HDM1, RAB11A, RAB11FIP1, RAB22A, RAB5C, RAB6A, RAB7A, RABEP1, RABGAP1, RAD23B, RALGDS, RAPGEFL1, RASSF2, RB1CC1, RBBP6, RBBP7, RBL1, RECK, RGL1, RGMA, RHOC, RIC8B, RNF6, RORB, RPS6KA1, RPS6KA3, RPS6KA5, RRAGD, RSBN1, RSBN1L, RTN1, RUNX1, SDC1, SENP1, SIK1, SLC22A23, SLC2A4, SLITRK3, SMAD2, SNRK, SNX5, SP3, SPOP, SS18L1, SSX2IP, ST8SIA2, SUCO, SUV39H1, SYDE1, SYNC, SYNGAP1, TAL1, TARDBP, TENT5C, TESK2, TET1, TFAP4, TIPARP, TLCD3A, TLE4, TNFAIP1, TNKS2, TNXB, TOB2, TP53INP1, TP53INP2, TP63, TRIM36, TRIP11, TRPS1, TRPV6, TUSC2, TWF1, UBE2B, UBE2J1, UBE2R2, UBE3A, UBR3, ULK1, UNKL, USP46, VLDLR, VSX1, WDR20, WDR37, WEE1, YPEL2, YTHDF3, YWHAZ, ZBTB11, ZBTB18, ZBTB4, ZBTB47, ZBTB7A, ZDHHC17, ZDHHC9, ZFHX4, ZFP36L2, ZFP91, ZFPM2, ZFYVE26, ZKSCAN1, ZMYND11, ZNF385A, ZNF436, ZNF654

Column: gkp002_nar-01470-a-2008-File012.xls-93_tar-Gene_Symbol
Caption: [Supplementary Data]
Genes (363): ABCA1, ABHD3, ABRAXAS2, ACAD9, ACTL6A, ACVR1, ADAM9, AEBP2, AGFG2, AGO1, ALX4, ANAPC16, ANK2, ANKRD13C, APP, ARHGAP24, ARHGAP29, ARHGEF10, ARHGEF17, ARHGEF18, ARID4A, ARID4B, ASF1A, ASXL2, ATAD2, ATF6B, ATP2B2, ATP2C1, ATXN1, BAHD1, BAMBI, BCL11A, BCL2L11, BCL6, BLCAP, BLOC1S5, BTG1, C2CD2, CADM1, CADM2, CAMK2N1, CAMTA1, CC2D1A, CCDC88A, CCND1, CCND2, CCNJ, CDCA7, CDK19, CDK2, CERS6, CFL2, CLIP4, CNOT6, COL23A1, CPEB2, CREB5, CRIM1, CRK, CRTC2, CXCR4, CYP26B1, DAZAP2, DCAF6, DCUN1D1, DDHD1, DERL2, DHX40, DKK1, DMTF1, DNAJA2, DNAJC27, DPYSL5, DRD1, DUSP2, DYRK2, E2F5, E2F7, ECT2, EDNRB, EMSY, EPAS1, EPHA2, ERBB4, ESR1, FAM13C, FAM219B, FAM78A, FBXO11, FEM1C, FGD5, FGF9, FLT1, FNDC3A, FNDC3B, FOXF2, FOXJ2, FOXJ3, FOXL2, FRMD4A, GABPB2, GATAD2B, GIGYF1, GLCE, GNB5, GRHL2, HAPSTR1, HBP1, HDAC4, HIC2, HIF1AN, HIVEP2, HLF, HNRNPH3, HNRNPUL1, IGF2BP1, IKZF2, INHBB, INO80, IP6K1, IQSEC2, IRF2, ITGB4, ITGB8, JAKMIP1, JAZF1, JPT1, JRKL, KAT2B, KAT6A, KBTBD2, KBTBD8, KCND2, KCNMA1, KDM1B, KDM2A, KIF3B, KLF12, KLF13, KLHL18, KLHL3, KMT2A, KMT2C, KMT5B, KPNA1, KPNA2, LAMP2, LARP4, LATS2, LCLAT1, LCOR, LEF1, LEFTY1, LHX6, LHX8, LMO3, LUC7L2, MAML1, MAP1B, MAP3K11, MAP3K14, MAPK9, MBNL2, MCCD1, MCL1, MECP2, MED12L, MEF2C, MFAP3L, MIGA2, MINK1, MKNK2, MKRN1, MLLT6, MNT, MOB1B, MPC1, MRPS25, MTERF4, MTMR3, MTMR4, MTUS1, MYCN, MYLK, MYRF, MYT1L, NAPEPLD, NCOA7, NEK9, NELFE, NEO1, NEUROD1, NEUROD6, NFIA, NFIB, NFYA, NPAS3, NR2F2, NR4A2, NR4A3, NTN4, OLFM3, OPCML, ORMDL3, OSBPL5, OSBPL8, OTUD4, PAK5, PAN3, PAPOLA, PARP8, PBX3, PCDHA1, PCDHA10, PCDHA11, PCDHA12, PCDHA13, PCDHA2, PCDHA3, PCDHA4, PCDHA5, PCDHA6, PCDHA7, PCDHA8, PCDHAC1, PCDHAC2, PFN2, PGBD5, PHF2, PHF6, PHLPP2, PIGS, PITPNB, PLAG1, PLAGL2, PLEKHA3, PLEKHM1, PLXNA1, POLQ, PPP1R10, PPP3R1, PPP6C, PRDM4, PRDM8, PRRG1, PRRX1, PURB, R3HDM1, RAB11A, RAB11FIP1, RAB22A, RAB5C, RAB6A, RAB6C, RABEP1, RABGAP1, RAD23B, RALGDS, RAPGEFL1, RASSF2, RB1CC1, RBBP6, RBBP7, RBL1, RBM33, RECK, REEP3, RGL1, RGMA, RHOC, RIC8B, RNF6, RORB, RPS6KA1, RPS6KA3, RPS6KA5, RRAGD, RSBN1, RSBN1L, RTN1, RUNX1, SAR1B, SCRT2, SDC1, SENP1, SLC22A23, SLC2A4, SLITRK3, SMAD2, SNRK, SNX21, SNX5, SP3, SPOP, SS18L1, SSX2IP, ST8SIA2, SUCO, SUV39H1, SYDE1, SYNC, TAL1, TARDBP, TENT5C, TESK2, TET1, TFAP4, TIPARP, TLCD3A, TLE4, TNFAIP1, TNKS2, TOB2, TOX, TP53INP1, TP53INP2, TP63, TRIM36, TRIP11, TRPS1, TRPV6, TSHZ3, TUSC2, TWF1, TXNIP, UBE2B, UBE2J1, UBE2R2, UBE3A, UBFD1, UBR3, ULK1, UNKL, USP46, VLDLR, VSX1, WDR20, WDR37, WEE1, YPEL2, YTHDF3, YWHAZ, ZBTB11, ZBTB18, ZBTB4, ZBTB47, ZBTB6, ZBTB7A, ZBTB9, ZDHHC17, ZDHHC9, ZFHX4, ZFP36L2, ZFP91, ZFPM2, ZFYVE26, ZKSCAN1, ZMYND11, ZNF2, ZNF385A, ZNF436, ZNF512B, ZNF654

Column: gkp002_nar-01470-a-2008-File012.xls-106b_tar-Ensembl_Gene_ID
Caption: [Supplementary Data]
Genes (551): ABCA1, ABHD2, ACIN1, ACSL4, ACTR1A, ACVR1B, ADAM9, ADAMTS5, ADGRL3, AFG1L, AGFG2, AGO1, AJUBA, AKAP13, AKT3, AKTIP, ALX4, AMPD3, ANK2, ANKFY1, ANKRD13C, ANKRD9, AP3D1, APBB2, APP, ARHGAP1, ARHGAP12, ARHGAP35, ARHGEF10, ARHGEF11, ARHGEF18, ARHGEF3, ARID4A, ARID4B, ASF1A, ATAD2, ATP1A2, ATP2B2, ATXN1, BAHD1, BAMBI, BCL11B, BCL2L11, BCL2L2, BCL6, BHLHE41, BICD2, BMPR2, BNC2, BNIP2, BTBD10, BTBD7, BTG1, BTG2, BTG3, CA10, CACUL1, CADM2, CALD1, CAMK2N1, CAMTA1, CAMTA2, CAPN15, CAV1, CBLN4, CC2D1A, CCND1, CCND2, CCNE2, CCNG2, CCNJ, CCNT2, CCSER2, CD69, CDC37L1, CDKN1A, CELF2, CELSR2, CEP97, CERS6, CFL2, CHD5, CHD9, CHRM2, CIC, CLEC2D, CLIP4, CLOCK, CMPK1, CNOT12, CNOT6, CNOT7, COIL, COL4A3, CORO2B, CREB5, CRIM1, CRK, CRY2, CSNK1G1, CYB561D1, CYP26B1, DAZAP2, DCAF8, DCBLD2, DDHD1, DDX5, DEDD, DENND10, DERL2, DLC1, DLGAP2, DMTF1, DNAJB9, DNM2, DOCK5, DPYSL2, DPYSL5, DSTYK, DUSP2, DUSP8, DYRK1A, E2F1, E2F3, E2F5, EFCAB14, EFL1, EFNB1, EGLN3, EGR2, EGR3, EHD3, EIF4G2, EIF4H, EIF5A2, ELK3, EMSY, ENPP5, EP300, EPAS1, EPHA4, EPHA5, EPHA7, EREG, ETF1, ETV1, EZH1, F3, FAM13C, FASTK, FAT2, FBXL3, FBXL5, FBXO11, FBXO21, FBXW11, FCHO2, FEM1C, FGD1, FGD5, FLT1, FNBP4, FNDC3A, FNDC3B, FOXA1, FOXJ2, FOXJ3, FOXL2, FOXN3, FRMD4A, FRMD6, FURIN, FXYD3, FZD1, FZD4, FZD7, GAB1, GABPB1, GATAD2B, GBF1, GID4, GIGYF1, GNB5, GOSR1, GRHL2, GRM7, HABP4, HAS2, HBP1, HDAC4, HECA, HIF1A, HLF, HMGB3, HOXA13, HOXB4, IL17RD, IP6K1, IRF1, ITCH, ITGB8, ITPRID2, JPT1, JRKL, KAT2B, KBTBD8, KCNH5, KCNJ10, KCNMA1, KCNQ2, KDM2A, KIAA0513, KIF23, KIF3B, KIF5A, KLF11, KLF12, KLF9, KLHL2, KLHL20, KMT2C, KMT5B, KPNA2, KPNA3, KPNA4, L3MBTL3, LAPTM4A, LDLR, LDLRAP1, LHX6, LHX8, LIF, LIMK1, LMO3, LPGAT1, LRATD2, LRFN5, LRIG1, LRRK1, LUZP1, M6PR, MAP3K11, MAP3K12, MAP3K14, MAP3K2, MAP3K3, MAP3K5, MAP3K8, MAP3K9, MAP7, MAPK4, MAPK9, MAPRE1, MAPRE3, MARCHF6, MARCHF8, MARK4, MASTL, MAT2B, MBD5, MBTPS1, MCL1, MEA1, MECP2, MED12L, MEX3D, MFAP3L, MGLL, MIDN, MINK1, MKNK2, MKRN1, MORF4L1, MTMR3, MYCN, MYF5, MYLIP, MYO10, MYO1D, MYT1L, NAGK, NANOS1, NBEA, NCOA3, NDEL1, NEDD4L, NEK9, NETO2, NEUROD1, NEUROG1, NEUROG2, NFAT5, NHLH1, NHS, NIBAN2, NIPA1, NKIRAS1, NKX2-2, NPAS2, NPAS3, NPAT, NR4A2, NR4A3, NTN4, NTRK3, NUP35, OCRL, OGA, OLFM3, ORMDL3, OSBPL5, OSR1, P2RX4, PAF1, PAFAH1B1, PAFAH1B2, PAK5, PANX2, PAPOLA, PBX3, PCBP2, PCDHA1, PCDHA2, PCDHA4, PCDHA5, PCDHA6, PCDHA7, PCDHA8, PDGFRA, PEX5L, PFN2, PGBD5, PHF1, PHF6, PHLPP2, PHTF2, PIK3R1, PITPNA, PKD1, PKD2, PKIA, PKNOX1, PLAG1, PLAGL2, PLCB1, PLEKHA3, PLS1, PLXNA1, POLQ, PPARA, PPP2CA, PPP3CA, PPP6C, PRDM12, PRRG1, PRRX1, PSD, PTBP1, PTEN, PTGFRN, PTPN3, PTPN4, PTPRO, PURB, QKI, RAB10, RAB11FIP1, RAB22A, RAB30, RAB5B, RABEP1, RABGAP1, RAP2C, RAPGEF4, RAPGEFL1, RARB, RASD1, RASGEF1A, RASL11B, RASSF2, RB1, RB1CC1, RBBP7, RBL1, RBL2, RETREG2, REV3L, RGL1, RGMA, RHOC, RHOV, RNF128, RNF13, RNF4, RNF6, RNH1, RPS6KA1, RPS6KA3, RPS6KA4, RPS6KA5, RRAGD, RRM2, RSBN1, RSRP1, RUNX1, S1PR1, SACS, SASH1, SCML2, SCN8A, SDCBP, SEMA4B, SEMA4G, SENP1, SERTAD2, SET, SFMBT1, SGMS1, SH3BP5, SIK1, SINHCAF, SKI, SLC17A7, SLC1A2, SLC22A23, SLC24A4, SLC25A27, SLC2A4, SLC2A4RG, SLC30A3, SLC36A1, SLC40A1, SLC4A7, SLC71A1, SLITRK3, SMAD5, SMAD6, SMAD7, SMOC1, SMOC2, SNX16, SOCS6, SORL1, SOX4, SP8, SPRY4, SQSTM1, SRGAP3, SRPK1, SRSF2, SS18L1, SSH2, SSX2IP, ST6GALNAC3, ST8SIA2, ST8SIA4, STAT3, STC1, STK38, STRIP2, STX6, STYX, SUCO, SUMF1, SYAP1, SYNGAP1, SYT7, TAL1, TBL1X, TBX3, TENT5C, TET1, TGOLN2, THRA, TIMP2, TIMP3, TLCD3A, TLE4, TMCC1, TMCC3, TMEM131L, TMEM50B, TMEM64, TNFAIP1, TNFRSF21, TNFSF11, TNKS2, TNRC6A, TOPORS, TP53INP1, TP53INP2, TRIM3, TRIM36, TRIP10, TRIP11, TRPS1, TRPV6, TSC22D2, TSG101, TSPAN9, TTN, TUSC2, TWF1, UBE2D1, UBE2J1, UBE3C, UBR5, ULK1, UNKL, URI1, USP3, USP32, USP46, USP6, VANGL1, VASP, VLDLR, VSX1, WAC, WDFY3, WDR37, WEE1, WNK3, XIAP, XRN1, YES1, YPEL2, YPEL4, YTHDF3, YWHAQ, ZBTB18, ZBTB4, ZBTB47, ZBTB7A, ZDHHC1, ZDHHC9, ZFAND4, ZFP91, ZFPM2, ZFYVE21, ZFYVE26, ZFYVE9, ZHX2, ZIC1, ZNF148, ZNF217, ZNF236, ZNF25, ZNF367, ZNF532, ZNF652

Column: gkp002_nar-01470-a-2008-File012.xls-106b_tar-Gene_Symbol
Caption: [Supplementary Data]
Genes (604): ABCA1, ABHD2, ACIN1, ACSL4, ACTR1A, ACVR1B, ADAM9, ADAMTS5, ADGRL3, AFG1L, AGFG2, AGO1, AJUBA, AKAP13, AKT3, AKTIP, ALX4, AMPD3, ANK2, ANKFY1, ANKRD13C, ANKRD9, AP3D1, APBB2, APP, ARHGAP1, ARHGAP12, ARHGAP35, ARHGEF10, ARHGEF11, ARHGEF18, ARHGEF3, ARID4A, ARID4B, ARL4C, ASF1A, ATAD2, ATG16L1, ATP1A2, ATP2B2, ATXN1, BAHD1, BAMBI, BCL11B, BCL2L11, BCL2L2, BCL6, BHLHE41, BICD2, BMPR2, BNC2, BNIP2, BTBD10, BTBD7, BTG1, BTG2, BTG3, C2CD2, CA10, CACUL1, CADM2, CALD1, CAMK2N1, CAMTA1, CAMTA2, CAPN15, CAV1, CBLN4, CC2D1A, CCND1, CCND2, CCNE2, CCNG2, CCNJ, CCNT2, CCSER2, CD69, CDC37L1, CDKN1A, CELF2, CELSR2, CEP97, CERS6, CFL2, CHD5, CHD9, CHRM2, CIC, CLEC2D, CLIP4, CLOCK, CMPK1, CMTM5, CNOT12, CNOT6, CNOT7, COIL, COL4A3, CORO2B, CREB5, CRIM1, CRK, CRY2, CSNK1G1, CSRNP3, CTDSPL2, CYB561D1, CYP26B1, DAZAP2, DCAF8, DCBLD2, DDHD1, DDX5, DEDD, DENND10, DERL2, DIP2A, DLC1, DLGAP2, DMTF1, DNAJB9, DNAJC27, DNM2, DPYSL2, DPYSL5, DSTYK, DUSP2, DUSP8, DYNC1LI2, DYRK1A, E2F1, E2F3, E2F5, EEIG1, EFCAB14, EFNB1, EGLN3, EGR2, EGR3, EHD3, EIF4G2, EIF4H, EIF5A2, ELK3, EMSY, ENPP5, EP300, EPAS1, EPHA4, EPHA5, EPHA7, EREG, ETF1, ETV1, EZH1, F3, FAM13C, FASTK, FAT2, FBXL3, FBXL5, FBXO11, FBXO21, FBXW11, FCHO2, FEM1C, FGD1, FGD5, FJX1, FLT1, FNBP4, FNDC3A, FNDC3B, FOXA1, FOXJ2, FOXJ3, FOXL2, FOXN3, FRMD4A, FRMD6, FURIN, FXYD3, FZD1, FZD4, FZD7, GAB1, GABBR2, GABPB2, GAN, GATAD2B, GBF1, GID4, GIGYF1, GNB5, GOSR1, GPR137B, GRAMD1A, GRHL2, GRM7, HABP4, HAPSTR1, HAS2, HBP1, HDAC4, HECA, HIF1A, HLF, HMGA2, HMGB3, HOXA13, HOXB4, IGF2BP1, IKZF4, IL17RD, IL25, INO80, IP6K1, IRF1, ITCH, ITGB8, ITPRID2, JAZF1, JPT1, JRKL, KAT2B, KBTBD8, KCNH5, KCNJ10, KCNMA1, KCNQ2, KDM2A, KIAA0513, KIF23, KIF3B, KIF5A, KLF11, KLF12, KLF9, KLHL2, KLHL20, KMT2C, KMT5B, KPNA2, KPNA3, KPNA4, L3MBTL3, LAPTM4A, LDLR, LDLRAP1, LHX6, LHX8, LIF, LIMA1, LIMK1, LMO3, LPGAT1, LRATD2, LRFN5, LRIG1, LRRK1, LUZP1, M6PR, MAP3K11, MAP3K12, MAP3K14, MAP3K2, MAP3K3, MAP3K5, MAP3K8, MAP3K9, MAP7, MAPK4, MAPK9, MAPRE1, MAPRE3, MARK4, MASTL, MAT2B, MBD5, MBTPS1, MCL1, MEA1, MECP2, MED12L, MEX3D, MFAP3L, MGLL, MIDN, MIER2, MINK1, MKNK2, MKRN1, MORF4L1, MTMR3, MYCN, MYF5, MYLIP, MYO10, MYO1D, MYT1L, NAA30, NAGK, NANOS1, NAPEPLD, NBEA, NBL1, NCOA3, NDEL1, NEDD4L, NEK9, NETO2, NEUROD1, NEUROG1, NEUROG2, NFAT5, NHLH1, NHS, NIBAN2, NIPA1, NKIRAS1, NKX2-2, NPAS2, NPAS3, NPAT, NPLOC4, NR4A2, NR4A3, NTN4, NTRK3, NUP35, OCRL, OGA, OLFM3, ORMDL3, OSBPL5, OSR1, OTUD4, P2RX4, PAF1, PAFAH1B1, PAFAH1B2, PAK5, PANX2, PAPOLA, PBX3, PCBP2, PCDHA1, PCDHA10, PCDHA11, PCDHA12, PCDHA13, PCDHA2, PCDHA3, PCDHA4, PCDHA5, PCDHA6, PCDHA7, PCDHA8, PCDHAC1, PCDHAC2, PDGFRA, PEX5L, PFN2, PGBD5, PHF1, PHF6, PHLPP2, PHTF2, PIK3R1, PITPNA, PKD1, PKD2, PKIA, PKNOX1, PLAG1, PLAGL2, PLCB1, PLEKHA3, PLEKHM1, PLEKHO2, PLS1, PLXNA1, POLQ, PPARA, PPP2CA, PPP2R2A, PPP3CA, PPP3R1, PPP6C, PPP6R2, PPP6R3, PRDM12, PREX1, PRRG1, PRRX1, PSD, PTBP1, PTEN, PTGFRN, PTPN3, PTPN4, PTPRO, PURB, QKI, RAB10, RAB11FIP1, RAB22A, RAB30, RAB5B, RABEP1, RABGAP1, RAP2C, RAPGEF4, RAPGEFL1, RARB, RASD1, RASGEF1A, RASL11B, RASSF2, RB1, RB1CC1, RBBP7, RBL1, RBL2, RBM15B, REEP3, RETREG2, REV3L, RGL1, RGMA, RHOC, RHOV, RNF128, RNF13, RNF4, RNF6, RNH1, RPS6KA1, RPS6KA3, RPS6KA4, RPS6KA5, RRAGD, RRM2, RSBN1, RSRP1, RUNX1, SACS, SAR1B, SASH1, SCML2, SCN8A, SCRT2, SDCBP, SEMA4B, SEMA4G, SENP1, SERP1, SERTAD2, SET, SETD2, SFMBT1, SGMS1, SH3BP5, SH3PXD2A, SINHCAF, SKI, SLC17A7, SLC1A2, SLC22A23, SLC24A4, SLC25A27, SLC2A4, SLC2A4RG, SLC30A3, SLC36A1, SLC40A1, SLC4A7, SLC71A1, SLITRK3, SMAD5, SMAD6, SMAD7, SMOC1, SMOC2, SNX16, SNX21, SOCS6, SORL1, SOX4, SP8, SPRY4, SQSTM1, SRGAP3, SRPK1, SRSF2, SS18L1, SSH2, SSX2IP, ST6GALNAC3, ST8SIA2, ST8SIA4, STAT3, STC1, STK38, STRIP2, STX6, STYX, SUCO, SUMF1, SYAP1, SYT7, TAL1, TANC1, TBL1X, TBX3, TENT5C, TET1, TGOLN2, THRA, TIMP2, TIMP3, TLCD3A, TLE4, TMCC1, TMCC3, TMEM131L, TMEM50B, TMEM64, TNFAIP1, TNFRSF21, TNFSF11, TNKS2, TNRC6A, TOPORS, TP53INP1, TP53INP2, TRIM3, TRIM36, TRIP10, TRIP11, TRPS1, TRPV6, TSC22D2, TSG101, TSHZ3, TSPAN9, TTN, TUSC2, TWF1, TXNIP, UBE2D1, UBE2J1, UBE3C, UBFD1, UBR5, ULK1, UNKL, URI1, USP3, USP32, USP46, USP6, VANGL1, VASP, VEZF1, VLDLR, VPS26A, VSX1, WAC, WDFY3, WDR37, WEE1, WNK3, XIAP, XRN1, YES1, YPEL2, YPEL4, YTHDF3, YWHAQ, ZBTB18, ZBTB4, ZBTB47, ZBTB6, ZBTB7A, ZBTB9, ZDHHC1, ZDHHC9, ZFAND4, ZFP91, ZFPM2, ZFYVE21, ZFYVE26, ZFYVE9, ZHX2, ZIC1, ZNF148, ZNF217, ZNF236, ZNF25, ZNF367, ZNF512B, ZNF532, ZNF652

Column: gkp002_nar-01470-a-2008-File012.xls-Analysis-Target_Gene
Caption: [Supplementary Data]
Genes (190): ACIN1, AGGF1, APBB2, APP, ARHGAP35, BCL11B, BCL2L11, BCL2L2, BCL6, BHLHE41, BLOC1S5, BMF, BNIP2, BTG1, BTG2, BTG3, CACUL1, CASP8AP2, CAV1, CBFA2T3, CCND1, CCND2, CCNE2, CCNG2, CCNJ, CCNT2, CDC37L1, CDC42, CDCA7, CDCA7L, CDK16, CDK19, CDK2, CDK6, CDKN1A, CDKN1B, CDKN1C, CHFR, CIT, COL4A3, COPS2, CTCF, CTNNBIP1, CUL3, CXCL5, CXCR4, DEDD, DERL2, DMTF1, DNAJA2, DNM2, DUSP6, E2F1, E2F3, E2F5, E2F7, EBAG9, EFNB1, EGLN3, EIF4G2, EP300, EPS8, ERBB4, ERBIN, EREG, ETS1, FASLG, FASTK, FGF9, FLT1, FOXG1, FOXL2, FOXN3, GAB1, GDF11, GNAI2, HBP1, HDAC4, HECA, HIF1A, HOXB4, HOXC10, INSIG1, IRF1, IRF2, IRS2, JUN, KAT2B, KIF23, KLF11, KLF4, KPNA2, LATS2, LIF, MACF1, MAP3K10, MAP3K11, MAP3K5, MAPK4, MAPRE1, MAPRE3, MCL1, MITF, MNT, MOAP1, NBL1, NCK2, NDEL1, NEK9, NFIA, NFIB, NFIX, NFYC, NIPBL, NOTCH1, NOX4, NTF3, PAFAH1B1, PAK1, PAK5, PAX3, PDCD10, PDGFRA, PDS5B, PIK3R1, PKD2, PLAGL2, PLCB1, POLK, POLQ, PPP2CA, PPP3CA, PPP6C, PRDM4, PRKAR2B, PRKCE, PTEN, PURB, RABEP1, RABGAP1, RAD21, RAP1A, RAP1B, RARB, RASSF2, RB1, RB1CC1, RBBP7, RBFOX2, RBL1, RBL2, RECK, REV3L, RRM2, SASH1, SESN3, SET, SGK1, SGPP1, SH3BP4, SNRK, SPHK2, SQSTM1, STAG2, TAL1, TENT4A, TESK2, TFDP2, TIMP2, TNFRSF21, TOB1, TOB2, TOP1, TOPORS, TP53INP1, TP63, TRAF3, TSC1, TSG101, TUSC2, UBR5, VASH1, WEE1, WRNIP1, XIAP, XRN1, YWHAG, YWHAQ, ZFP36L2, ZMYND11
